Paper: PMC5356583
Gene lists read by software from the paper's tables and supplementary files (Rummagene). Names were converted to human gene symbols, whatever the organism studied; row order is not kept.

Column: oncotarget-07-68688-s005.csv--AR_signature_genes
Genes (156): ABCC4, ABHD2, ACSL3, ACTN1, ADAM7, ADAMTS1, ADRM1, AKAP12, AKT1, ALDH1A3, ANKH, APPBP2, APPL1, AR, ARID5B, AZGP1, B2M, B4GALT1, BMPR1B, BRCA1, C1orf116, CAMKK2, CARM1, CASP8, CCND1, CCND3, CD200, CDC14B, CDK11B, CDK6, CDKN2A, CENPN, CMTM2, CTDSP1, CTDSP2, CTNNB1, DBI, DHCR24, DNAJB9, EAF2, ELK4, ELL2, ELOVL5, FADS1, FHL2, FKBP4, FKBP5, GLRA2, GNAI3, GNMT, GPD1L, GSN, GSR, GUCY1A1, H1-0, HERC3, HIP1, HMGCR, HMGCS1, HNRNPA1, HOMER2, HPGD, HSD17B14, IDI1, INPP4B, INSIG1, IQGAP2, ITGAV, KDM1A, KDM3A, KDM4C, KLK2, KLK3, KRT19, KRT8, LATS2, LIFR, LMAN1, MAF, MAK, MAN1A1, MAP7, MAPRE2, MED1, MED28, MERTK, MYL12A, NCOA2, NCOA4, NCOA6, NDRG1, NGLY1, NKX3-1, NNMT, NRIP1, PA2G4, PATZ1, PAWR, PDLIM5, PELP1, PGM3, PIAS1, PIAS3, PIAS4, PIP4K2B, PLPP1, PMEPA1, PRDX1, PRKDC, PTGER4, PTK2B, PTPN21, RAB4A, RANBP9, RPS6KA3, RRP12, SAT1, SCD, SEC24D, SELENOP, SGK1, SLC26A2, SLC38A2, SMS, SNURF, SORD, SPCS3, SPDEF, SRF, SRP19, STEAP4, STK39, SVIL, TARP, TCF4, TGFB1I1, TGIF1, TMEM50A, TMF1, TMPRSS2, TNFAIP8, TNK1, TPD52, TSC22D1, UAP1, UBA3, UBE2I, UBE2J1, UBE3A, VAPA, VAV3, XRCC5, XRCC6, ZBTB10, ZMIZ1, ZNF318

Column: oncotarget-07-68688-s004.csv--ERG_signature_genes
Genes (86): AADAC, ABCC8, ADH5, AGER, ALDH18A1, ALOX15B, AMELX, AMPD3, AQP2, ARHGAP29, ARHGDIB, ASAP2, BAG5, BMPR1B, CACNA1D, CADPS, CCR1, CDK14, COL9A2, CPSF6, CRISP3, CSDC2, DBN1, ECE1, EIF4G3, EIF5, ERG, FOXF2, GHR, GP1BB, GRK1, HDAC1, HPS1, ITGAD, KCNN2, KHDRBS3, KLC1, KLHL21, LRP1, MAP2K5, MAP3K5, MAP7, MLXIP, MPPED2, MTA1, MYO6, NCOA1, NDUFS5, NEUROD1, OCLN, PCDHGB7, PDE9A, PEX10, PGD, PLA2G7, PNLIPRP2, PRKAR1B, PROM1, PSMD13, PTK7, PTPRK, RAB27A, RAB30, RFX1, RGS10, RGS7, RPP38, SAFB, SH3YL1, SIPA1L1, SMARCD1, SNRPB2, SUSD6, TBP, TFDP1, THUMPD1, TLE1, TMT1A, TPP2, TRO, TWIST1, UBE2G1, UGDH, XRCC5, ZMYND8, ZNF3

Column: oncotarget-07-68688-s003.csv--Cancer_genes
Genes (782): ABI1, ABL1, ABL2, ACKR3, ACSL3, ACSL6, ACVR1, AFDN, AFF1, AFF3, AKAP9, AKT1, AKT2, AKT3, ALDH2, ALK, AMER1, APC, APC2, APPL1, AR, ARAF, ARHGAP26, ARHGEF12, ARID1A, ARID1B, ARID2, ARNT, ARNT2, ASPSCR1, ASXL1, ATF1, ATIC, ATM, ATP1A1, ATP2B3, ATR, ATRX, AXIN1, AXIN2, BAD, BAP1, BAX, BCL10, BCL11A, BCL11B, BCL2, BCL2L1, BCL3, BCL6, BCL7A, BCL9, BCOR, BCR, BID, BIRC2, BIRC3, BIRC5, BLM, BMP2, BMP4, BMPR1A, BRAF, BRCA1, BRCA2, BRD3, BRD4, BRIP1, BTG1, BUB1B, CACNA1D, CALR, CAMTA1, CANT1, CARD11, CARS1, CASP3, CASP8, CASP9, CBFA2T3, CBFB, CBL, CBLB, CBLC, CCDC6, CCNA1, CCNB1IP1, CCND1, CCND2, CCND3, CCNE1, CCNE2, CD274, CD74, CD79A, CD79B, CDC42, CDC73, CDH1, CDH11, CDK12, CDK2, CDK4, CDK6, CDKN1A, CDKN1B, CDKN2A, CDKN2B, CDKN2C, CDX2, CEBPA, CEP43, CEP89, CHCHD7, CHEK2, CHIC2, CHN1, CHUK, CIC, CIITA, CKS1B, CLIP1, CLP1, CLTC, CLTCL1, CNBP, CNOT3, COL1A1, COL2A1, COL4A1, COL4A2, COL4A4, COL4A6, COX6C, CREB1, CREB3L1, CREB3L2, CREBBP, CRK, CRKL, CRLF2, CRTC1, CRTC3, CSF1R, CSF2RA, CSF3R, CTBP1, CTBP2, CTNNA1, CTNNA2, CTNNA3, CTNNB1, CUL2, CUX1, CXCL8, CYCS, CYLD, DAPK1, DAPK2, DAPK3, DAXX, DCC, DCTN1, DDB2, DDIT3, DDX10, DDX5, DDX6, DEK, DICER1, DNM2, DNMT3A, DUX4, DVL1, DVL2, DVL3, E2F1, E2F2, E2F3, EBF1, ECT2L, EGF, EGFR, EGLN1, EGLN2, EGLN3, EIF3E, EIF4A2, ELF4, ELK4, ELL, ELN, ELOB, ELOC, EML4, EP300, EPAS1, EPS15, ERBB2, ERC1, ERCC2, ERCC3, ERCC4, ERCC5, ERG, ETNK1, ETS1, ETV1, ETV4, ETV5, ETV6, EWSR1, EXT1, EXT2, EZH2, EZR, FADD, FAM131B, FANCA, FANCC, FANCD2, FANCE, FANCF, FANCG, FAS, FASLG, FBXO11, FBXW7, FCGR2B, FCRL4, FEV, FGF1, FGF10, FGF11, FGF12, FGF13, FGF14, FGF16, FGF17, FGF18, FGF19, FGF2, FGF20, FGF21, FGF22, FGF23, FGF3, FGF4, FGF5, FGF6, FGF7, FGF8, FGF9, FGFR1, FGFR2, FGFR3, FGFR4, FH, FHIT, FIP1L1, FLI1, FLT3, FLT3LG, FN1, FNBP1, FOS, FOXA1, FOXL2, FOXO1, FOXO3, FOXO4, FOXP1, FSTL3, FUBP1, FUS, FZD1, FZD10, FZD2, FZD3, FZD4, FZD5, FZD6, FZD7, FZD8, FZD9, GAS7, GATA1, GATA2, GATA3, GLI1, GLI2, GLI3, GMPS, GNA11, GNAQ, GNAS, GOLGA5, GOPC, GPC3, GPHN, GRB2, GRIN2A, GSK3B, GSTP1, H3-3A, H3-3B, H3C2, H4C9, HDAC1, HDAC2, HERPUD1, HEY1, HGF, HHIP, HIF1A, HIP1, HLA-A, HLF, HMGA1, HMGA2, HNF1A, HNRNPA2B1, HOOK3, HOXA11, HOXA13, HOXA9, HOXC11, HOXC13, HOXD11, HOXD13, HRAS, HSP90AA1, HSP90AB1, HSP90B1, IDH1, IDH2, IGF1, IGF1R, IGK, IGL, IKBKB, IKBKG, IKZF1, IL2, IL21R, IL6, IL6ST, IL7R, IRF4, ITGA2, ITGA2B, ITGA3, ITGA6, ITGAV, ITGB1, ITK, JAK1, JAK2, JAK3, JAZF1, JUN, JUP, KAT6A, KAT6B, KCNJ5, KDM5A, KDM5C, KDM6A, KDR, KDSR, KIAA1549, KIF5B, KIT, KITLG, KLF4, KLF6, KLK2, KLK3, KMT2A, KMT2C, KMT2D, KNL1, KRAS, KTN1, LAMA1, LAMA2, LAMA3, LAMA4, LAMA5, LAMB1, LAMB2, LAMB3, LAMB4, LAMC1, LAMC2, LAMC3, LASP1, LCK, LCP1, LEF1, LHFPL6, LIFR, LMNA, LMO1, LMO2, LPP, LRIG3, LSM14A, LYL1, MAF, MAFB, MALT1, MAML2, MAP2K1, MAP2K2, MAP2K4, MAP3K1, MAP3K13, MAPK1, MAPK10, MAPK3, MAPK8, MAPK9, MAX, MDM2, MDM4, MECOM, MED12, MEN1, MET, MITF, MLF1, MLH1, MLLT1, MLLT10, MLLT11, MLLT3, MLLT6, MMP1, MMP2, MMP9, MN1, MNX1, MPL, MRTFA, MSH2, MSH3, MSH6, MSI2, MSN, MTCP1, MTOR, MUC1, MUTYH, MYB, MYC, MYCL, MYCN, MYD88, MYH11, MYH9, MYO5A, MYOD1, NAB2, NACA, NCOA1, NCOA2, NCOA4, NCOR1, NDRG1, NF1, NF2, NFATC2, NFE2L2, NFIB, NFKB1, NFKB2, NFKBIA, NFKBIE, NIN, NKX2-1, NKX3-1, NONO, NOS2, NOTCH1, NOTCH2, NPM1, NR4A3, NRAS, NRG1, NSD1, NSD2, NSD3, NT5C2, NTRK1, NTRK3, NUMA1, NUP214, NUP98, NUTM1, NUTM2A, NUTM2B, OLIG2, OMD, P2RY8, PAFAH1B2, PALB2, PATZ1, PAX3, PAX5, PAX7, PAX8, PBRM1, PBX1, PCM1, PCSK7, PDCD1LG2, PDE4DIP, PDGFA, PDGFB, PDGFRA, PDGFRB, PER1, PGF, PHF6, PHOX2B, PIAS1, PIAS2, PIAS3, PIAS4, PICALM, PIK3CA, PIK3CB, PIK3CD, PIK3CG, PIK3R1, PIK3R2, PIK3R3, PIK3R5, PIM1, PLAG1, PLCG1, PLCG2, PLD1, PML, PMS1, PMS2, POLE, POT1, POU2AF1, POU5F1, PPARD, PPARG, PPFIBP1, PPP2R1A, PPP6C, PRCC, PRDM1, PRDM16, PRF1, PRKAR1A, PRKCA, PRKCB, PRKCG, PRRX1, PSIP1, PTCH1, PTCH2, PTEN, PTGS2, PTK2, PTPN11, PTPRB, PTPRC, PTPRK, PWWP2A, RABEP1, RAC1, RAC2, RAC3, RAD21, RAD51, RAD51B, RAF1, RALA, RALB, RALBP1, RALGDS, RANBP17, RANBP2, RAP1GDS1, RARA, RARB, RASSF1, RASSF5, RB1, RBM15, RBX1, RECQL4, REL, RELA, RET, RHOA, RHOH, RMI2, RNF213, RNF43, ROS1, RPL10, RPL22, RPL5, RPN1, RSPO2, RSPO3, RUNX1, RUNX1T1, RXRA, RXRB, RXRG, SBDS, SDC4, SDHAF2, SDHB, SDHC, SDHD, SEPTIN5, SET, SETBP1, SETD2, SF3B1, SFPQ, SH2B3, SH3GL1, SHH, SHTN1, SKP2, SLC2A1, SLC34A2, SLC45A3, SMAD2, SMAD3, SMAD4, SMARCA4, SMARCB1, SMARCD1, SMARCE1, SMO, SND1, SNX29, SOCS1, SOS1, SOS2, SOX2, SPECC1, SPEN, SPI1, SPOP, SRGAP3, SRSF2, SRSF3, SS18, SS18L1, SSX1, SSX2, SSX4, STAG2, STAT1, STAT3, STAT5A, STAT5B, STAT6, STK11, STK36, STK4, STRN, SUFU, SUZ12, SYK, TAF15, TAL1, TAL2, TBL1XR1, TBX3, TCEA1, TCF12, TCF3, TCF7, TCF7L1, TCF7L2, TCL1A, TENT5C, TERT, TET1, TET2, TFE3, TFEB, TFG, TFPT, TFRC, TGFA, TGFB1, TGFB2, TGFB3, TGFBR1, TGFBR2, THRAP3, TLX1, TLX3, TMPRSS2, TNFAIP3, TNFRSF14, TNFRSF17, TOP1, TP53, TPM3, TPM4, TPR, TRA, TRAF1, TRAF2, TRAF3, TRAF4, TRAF5, TRAF6, TRAF7, TRB, TRD, TRIM24, TRIM27, TRIM33, TRIP11, TRRAP, TSC1, TSC2, TSHR, TTL, U2AF1, UBR5, USP6, VEGFA, VEGFB, VEGFC, VEGFD, VHL, VTI1A, WAS, WDCP, WIF1, WNT1, WNT10A, WNT10B, WNT11, WNT16, WNT2, WNT2B, WNT3, WNT3A, WNT4, WNT5A, WNT5B, WNT6, WNT7A, WNT7B, WNT8A, WNT8B, WNT9A, WNT9B, WRN, WT1, WWTR1, XIAP, XPA, XPC, XPO1, YWHAE, ZBTB16, ZCCHC8, ZMYM2, ZNF331, ZNF384, ZNF521, ZRSR2

Column: oncotarget-07-68688-s002.csv--high_confident_prostate_cancer_genes
Caption: “high confidence” cancer genes associated with prostate cancer progression or metastasis from multiple studies (**Supplementary Table S2**)
Genes (151): ABCC4, AHNAK2, AKAP12, ALDH3A2, AMACR, AR, ARHGEF26, ATF3, ATP2B4, AZGP1, BCL2, BDH1, BTG3, CACHD1, CAMKK2, CAV1, CAV2, CAVIN1, CCND2, CDK2, CFL2, CLU, COCH, COL13A1, CREB3L1, CRISPLD2, DAB2IP, DAPK1, DDR2, DENND2B, DONSON, DST, DUSP1, E2F1, E2F3, ECHDC1, ECRG4, EFEMP2, EFS, EIF4A1, EPHA3, ERBB2, ESR2, EVA1C, EYA4, FBXO2, FGF13, FGFR1, FGFR2, FHL1, FHOD3, FLNC, FN1, FOLH1, GATM, GDF15, GJA1, GOLM1, GPM6B, GRB2, GRK5, GSK3B, GSTP1, GUCY1A1, HOXC6, HPN, HSPB8, ID4, IER2, IRAG1, ITIH5, KLK3, KRT15, KRT5, LAMA4, LAMB3, LONP1, LPAR1, LSAMP, MCCC2, MEIS1, MEIS2, MRGPRF, MYLK, MYO6, MYOF, NBL1, NDNF, NEBL, NEFH, NEMP1, NEXN, NKX3-1, PAICS, PCDH7, PDGFC, PDGFD, PDLIM5, PER3, PGM5, PIK3R1, PLAU, PMP22, PODN, PPP1R12B, PPP3CA, PRICKLE2, PRRX1, PTGS2, RAB34, RAB6B, RARRES1, RASL12, RBPMS, RLN1, SCRN1, SEL1L, SERPINB5, SGCE, SIM2, SLC25A6, SLC39A8, SLC43A1, SLMAP, SMTN, SORBS1, SOX4, SRD5A2, SSPN, ST14, SVIL, SYNPO2, TACC1, TAF1D, TARP, TGFB1I1, TMEM98, TNS1, TOP6BL, TP53, TPM2, TRIM29, TRIM68, TUBB6, U2SURP, UAP1, UGT2B15, VCL, VEGFA, WFDC1, WFDC2
